Source: Rummagene, which extracts columns of genes from supplementary tables. Genes are given as human symbols even where the study used another organism, and not in the table's order.

Genes (12): ATOH8, FUT7, GATA2, ID1, ID3, ID4, MSX1, SMAD6, SMAD7, ST3GAL5, TBX3, VENTX
Column: oncotarget-12-767-s007.xlsx-chocolate2-Module_Summary; oncotarget-12-767-s007.xlsx-chocolate2-Unnamed_1

Genes (17): ANXA2, CIB1, CIDEC, CRYBG2, GCNT3, ISG20, KRT18, KRT19, KRT8, PKM, SDCBP2, SEMA4B, SFN, SLC2A1, TMBIM1, TTC9, TUBAL3
Column: oncotarget-12-767-s007.xlsx-cornflowerblue-Module_Summary; oncotarget-12-767-s007.xlsx-cornflowerblue-Unnamed_1

Genes (45): ADSL, BID, C22orf39, CDC45, CENPM, COMT, DGCR6L, DNAL4, DRG1, EIF3D, HDHD5, MCAT, MCM5, MRPL40, MTFP1, NDUFA6, NIPSNAP1, PES1, PHF5A, PMM1, POLR3H, RANBP1, RANGAP1, RBX1, RPS19BP1, RRP7A, RTCB, SAMM50, SLC25A1, SMARCB1, SMDT1, SNRPD3, SNU13, THAP7, THOC5, TIMP4, TOMM22, TTLL1, TXN2, UBE2L3, UFD1, UQCR10, XRCC6, YWHAH, ZMAT5
Column: oncotarget-12-767-s007.xlsx-darkolivegreen2-Module_Summary; oncotarget-12-767-s007.xlsx-darkolivegreen2-Unnamed_1

Genes (233): AAR2, ABCG1, ACE2, ACHE, ACOT8, ACTR3C, ACTR5, ADGRG1, ADNP, ADRM1, AGXT, ARFGAP1, ARFGEF2, ARFRP1, ARID3A, ASGR1, ASXL1, ASXL3, ATP5F1E, AZGP1, BBS5, BCAS4, BCL2L1, BRSK2, C2, CABLES2, CBFA2T2, CBLN1, CDK5RAP1, CEL, CEP250, CHD6, CHMP4B, CLDN15, CPNE1, CSTF1, CTNNBL1, CTSA, CYP27A1, CYP2W1, CYP4F3, DBNDD2, DDX27, DHX35, DIDO1, DLGAP4, DNAJC5, DNMT3B, DNTTIP1, DPM1, DRD2, DTNB, DYNLRB1, E2F1, EDEM2, EIF2S2, EIF6, ELMO2, EPB41L1, ERGIC3, ETNK2, F10, F7, FAM53A, FCGRT, FGFR4, FITM2, FOXQ1, GDPD5, GGT7, GID8, GJC3, GMEB2, GNAS, GNG4, GPR153, GPX2, GSS, GYG2, HELZ2, HM13, HNF4A, HS1BP3, IGSF23, IL22RA1, IL34, ITCH, KCNK5, KIF3B, LGI4, LRRC43, LSM14B, LY6G6D, LY6G6F-LY6G6D, MAB21L4, MANBAL, MAP7D2, MAPRE1, MMP24, MMP24OS, MOCS3, MPP1, MPV17L, MRGBP, MSI1, MTG2, MUC12, MUC3A, MYADML2, MYBL2, NAALADL1, NCK2, NCOA3, NCOA6, NDRG3, NECAB3, NELFCD, NEU1, NEURL2, NFS1, NOL4L, OGFR, OIT3, OSBPL2, OSER1, PCBP3, PCIF1, PDRG1, PEDS1, PHACTR3, PHF20, PIGT, PIGU, PIPOX, PKLR, PKP1, PLA2G12B, PLAGL2, PLCG1, PLEKHB1, PLEKHG6, PLTP, PMEPA1, PNLIPRP2, PNPLA1, POFUT1, PRELID3B, PROCR, PRPF6, PSMA7, PTPN1, PTPRO, PVR, PXMP4, QPRT, RAB5IF, RAE1, RALGAPB, RALY, RASL10B, RBL1, RBM38, RBP2, RHEBL1, RNF114, RPN2, RPRD1B, RTF2, SAMD10, SCAMP5, SDC4, SERPINA10, SERPINA6, SERPINF2, SIRT2, SLC13A3, SLC15A1, SLC22A11, SLC2A9, SLC35H1, SLC39A5, SLC5A6, SLC6A4, SLC9A8, SLCO4A1, SMIM10L2A, SMIM24, SMYD5, SNX21, SPATA2, SRC, SS18L1, SSUH2, ST3GAL2, STAU1, STK4, SYS1, TAF4, TAS1R3, TBX10, TCFL5, TGM2, TLDC2, TLE2, TM9SF4, TNNC2, TOMM34, TP53RK, TPD52L2, TRPC4AP, TSPAN33, TTI1, UBE2V1, UCKL1, UMODL1, UQCC1, VAPB, VIL1, VSTM2L, WDR77, WFDC3, WWOX, XPNPEP2, YTHDF1, YWHAB, ZFP64, ZGPAT, ZMYND8, ZNF335, ZNF341, ZNF853, ZSWIM1, ZSWIM3
Column: oncotarget-12-767-s007.xlsx-darkseagreen2-Module_Summary; oncotarget-12-767-s007.xlsx-darkseagreen2-Unnamed_1

Genes (84): ABCA3, ABTB1, ADGRB2, BAIAP3, BEGAIN, CACNB3, CARNS1, CD82, COL17A1, CRAT, CRIP1, CTIF, DENND6B, DNAAF3, EML2, EPS8L1, EVI5L, EXOC3L1, FAM171A2, FBXL16, FLNC, GPC1, GPSM1, ITGA3, ITGB4, KCNQ4, LAMB2, LAMB3, LMNA, LPAR5, LPCAT4, LRRC73, LTBP4, LY6G6C, MAP3K6, MAPK11, MAPK12, MDFI, MEGF6, MISP, MPP3, N4BP3, NFKB2, NLGN2, NYAP1, OSBPL5, PERM1, PITPNM3, PLCD3, PLEKHN1, PLIN3, PLPPR2, PPARD, PPM1N, PPP1R13L, PTPRU, RHOF, RIPOR1, RTN2, S100A14, S100A16, SELENON, SEMA3B, SH2D3A, SLC12A4, SLC25A23, SLC4A3, SLC67A1, SNAPC2, SYTL1, TFEB, TJP3, TMEM92, TNIP1, TNNT1, TOR4A, TRIM7, TSPAN1, VASP, VILL, WNT7B, YPEL3, ZBTB47, ZFYVE28
Column: oncotarget-12-767-s007.xlsx-darkseagreen3-Module_Summary; oncotarget-12-767-s007.xlsx-darkseagreen3-Unnamed_1

Genes (177): ABCB7, ACOT9, ADAMTS8, ADGRL3, AGT, AMMECR1, APOO, ARMCX5, ARSD, ARSL, ASB9, ATG4A, ATP11C, ATP6AP2, ATRX, BMP5, BRCC3, BTBD16, C1GALT1C1, CASK, CCL11, CENPI, CH25H, CHM, CHRNA1, COL4A5, COL4A6, COL9A1, CPED1, CREB3L3, CTPS2, CUL4B, CX3CR1, CXCL14, CXorf38, CYP2C18, DGKG, DIAPH2, DKC1, EDA, EDNRB, EIF2S3, EMID1, ENOX2, EPHA7, F2RL2, FAAH2, FAM199X, FANCB, FAT4, FBN2, FMR1, FOXF1, FOXF2, FRZB, GDNF, GFRA1, GLP2R, GSTM5, HCCS, HGF, HMGB3, HNRNPH2, HOGA1, HPRT1, HPSE2, HTATSF1, IDS, IGDCC4, IL13RA1, INSC, ITGA8, ITIH5, JADE3, KIF4A, LAMC3, LAMP2, LEFTY1, LRRN4CL, MAGT1, MAN1C1, MAPK10, MBTPS2, MCTS1, MED14, MMGT1, MORF4L2, MOSPD1, MOSPD2, MSL3, MTM1, NCAM1, NEGR1, NKAP, NKRF, NKX2-3, NMUR1, NONO, NRG1, NSG1, NUP62CL, NXT2, OCRL, PABIR2, PAMR1, PCDH18, PDGFRA, PDK3, PDZD2, PGRMC1, PIGA, PJA1, PLAT, POLA1, PRPS1, PRPS2, PSMD10, PTN, PUDP, RAB9A, RAP2C, RBBP7, RBM3, RBM41, RBMX2, RLIM, ROBO2, RP2, RPS6KA3, SALL1, SCARA5, SCN4B, SCUBE1, SLC25A14, SLC25A43, SLC9A6, SMS, SNX12, STAG2, STEEP1, SYAP1, TAB3, TAF9B, TCEAL1, TCF21, THBD, THOC2, TIMM8A, TMLHE, TRMT2B, TXLNG, UBE2A, UBQLN2, UNC5C, UPF3B, UPRT, USP9X, UTP14A, VAMP7, VBP1, VCF2, VMA21, WNT2B, WNT4, WNT5A, WNT5B, WT1, XIAP, YIPF6, ZBED1, ZBTB33, ZDHHC9, ZNF182, ZNF41, ZNF449, ZNF75D, ZNF81
Column: oncotarget-12-767-s007.xlsx-darkslateblue-Module_Summary

Genes (178): ABCB7, ACOT9, ADAMTS8, ADGRL3, AGT, AMMECR1, APOO, ARMCX5, ARSD, ARSL, ASB9, ATG4A, ATP11C, ATP6AP2, ATRX, BMP5, BRCC3, BTBD16, C1GALT1C1, CASK, CCL11, CENPI, CH25H, CHM, CHRNA1, COL4A5, COL4A6, COL9A1, CPED1, CREB3L3, CTPS2, CUL4B, CX3CR1, CXCL14, CXorf38, CYP2C18, DGKG, DIAPH2, DKC1, EDA, EDNRB, EIF2S3, EMID1, ENOX2, EPHA7, F2RL2, F8A1, FAAH2, FAM199X, FANCB, FAT4, FBN2, FMR1, FOXF1, FOXF2, FRZB, GDNF, GFRA1, GLP2R, GSTM5, HCCS, HGF, HMGB3, HNRNPH2, HOGA1, HPRT1, HPSE2, HTATSF1, IDS, IGDCC4, IL13RA1, INSC, ITGA8, ITIH5, JADE3, KIF4A, LAMC3, LAMP2, LEFTY1, LRRN4CL, MAGT1, MAN1C1, MAPK10, MBTPS2, MCTS1, MED14, MMGT1, MORF4L2, MOSPD1, MOSPD2, MSL3, MTM1, NCAM1, NEGR1, NKAP, NKRF, NKX2-3, NMUR1, NONO, NRG1, NSG1, NUP62CL, NXT2, OCRL, PABIR2, PAMR1, PCDH18, PDGFRA, PDK3, PDZD2, PGRMC1, PIGA, PJA1, PLAT, POLA1, PRPS1, PRPS2, PSMD10, PTN, PUDP, RAB9A, RAP2C, RBBP7, RBM3, RBM41, RBMX2, RLIM, ROBO2, RP2, RPS6KA3, SALL1, SCARA5, SCN4B, SCUBE1, SLC25A14, SLC25A43, SLC9A6, SMS, SNX12, STAG2, STEEP1, SYAP1, TAB3, TAF9B, TCEAL1, TCF21, THBD, THOC2, TIMM8A, TMLHE, TRMT2B, TXLNG, UBE2A, UBQLN2, UNC5C, UPF3B, UPRT, USP9X, UTP14A, VAMP7, VBP1, VCF2, VMA21, WNT2B, WNT4, WNT5A, WNT5B, WT1, XIAP, YIPF6, ZBED1, ZBTB33, ZDHHC9, ZNF182, ZNF41, ZNF449, ZNF75D, ZNF81
Column: oncotarget-12-767-s007.xlsx-darkslateblue-Unnamed_1

Genes (116): ABCB7, ACOT9, AMMECR1, APOO, ARMCX5, ARSD, ARSL, ASB9, ATG4A, ATP11C, ATP6AP2, ATRX, BRCC3, BTBD16, C1GALT1C1, CASK, CENPI, CHM, CREB3L3, CTPS2, CUL4B, CXorf38, CYP2C18, DGKG, DIAPH2, DKC1, EDA, EIF2S3, ENOX2, FAAH2, FAM199X, FANCB, FMR1, HCCS, HMGB3, HNRNPH2, HOGA1, HPRT1, HTATSF1, IDS, IL13RA1, JADE3, KIF4A, LAMP2, MAGT1, MBTPS2, MCTS1, MED14, MMGT1, MORF4L2, MOSPD1, MOSPD2, MSL3, MTM1, NKAP, NKRF, NONO, NUP62CL, NXT2, OCRL, PABIR2, PDK3, PGRMC1, PIGA, PJA1, POLA1, PRPS1, PRPS2, PSMD10, PUDP, RAB9A, RAP2C, RBBP7, RBM3, RBM41, RBMX2, RLIM, RP2, RPS6KA3, SLC25A14, SLC25A43, SLC9A6, SMS, SNX12, STAG2, STEEP1, SYAP1, TAB3, TAF9B, TCEAL1, THOC2, TIMM8A, TMLHE, TRMT2B, TXLNG, UBE2A, UBQLN2, UPF3B, UPRT, USP9X, UTP14A, VAMP7, VBP1, VCF2, VMA21, WT1, XIAP, YIPF6, ZBED1, ZBTB33, ZDHHC9, ZNF182, ZNF41, ZNF449, ZNF75D, ZNF81
Column: oncotarget-12-767-s007.xlsx-darkturquoise-Module_Summary

Genes (117): ABCB7, ACOT9, AMMECR1, APOO, ARMCX5, ARSD, ARSL, ASB9, ATG4A, ATP11C, ATP6AP2, ATRX, BRCC3, BTBD16, C1GALT1C1, CASK, CENPI, CHM, CREB3L3, CTPS2, CUL4B, CXorf38, CYP2C18, DGKG, DIAPH2, DKC1, EDA, EIF2S3, ENOX2, F8A1, FAAH2, FAM199X, FANCB, FMR1, HCCS, HMGB3, HNRNPH2, HOGA1, HPRT1, HTATSF1, IDS, IL13RA1, JADE3, KIF4A, LAMP2, MAGT1, MBTPS2, MCTS1, MED14, MMGT1, MORF4L2, MOSPD1, MOSPD2, MSL3, MTM1, NKAP, NKRF, NONO, NUP62CL, NXT2, OCRL, PABIR2, PDK3, PGRMC1, PIGA, PJA1, POLA1, PRPS1, PRPS2, PSMD10, PUDP, RAB9A, RAP2C, RBBP7, RBM3, RBM41, RBMX2, RLIM, RP2, RPS6KA3, SLC25A14, SLC25A43, SLC9A6, SMS, SNX12, STAG2, STEEP1, SYAP1, TAB3, TAF9B, TCEAL1, THOC2, TIMM8A, TMLHE, TRMT2B, TXLNG, UBE2A, UBQLN2, UPF3B, UPRT, USP9X, UTP14A, VAMP7, VBP1, VCF2, VMA21, WT1, XIAP, YIPF6, ZBED1, ZBTB33, ZDHHC9, ZNF182, ZNF41, ZNF449, ZNF75D, ZNF81
Column: oncotarget-12-767-s007.xlsx-darkturquoise-Unnamed_1

Genes (29): AEN, CD276, CIB2, CLK3, CLN6, COMMD4, CSK, DNAJC17, FURIN, GCHFR, HDDC3, IMP3, KLHL25, MPI, MTHFS, PML, PPCDC, PRMT2IP, RPUSD2, SCAMP2, SERF2, SNX33, SPINT1, TYRO3, UBL7, ULK3, UNC45A, VPS18, ZFYVE19
Column: oncotarget-12-767-s007.xlsx-deeppink2-Module_Summary; oncotarget-12-767-s007.xlsx-deeppink2-Unnamed_1

Genes (16): AEN, CIB2, CLK3, CLN6, COMMD4, CSK, FURIN, GCHFR, HDDC3, MPI, MTHFS, PPCDC, RPUSD2, SCAMP2, SNX33, TYRO3
Column: oncotarget-12-767-s007.xlsx-deeppink2-Unnamed_15

Genes (122): ACO2, ACOT11, ADM2, ALG12, ALPI, ANKRD54, AP1B1, ARSA, ARVCF, ASCC2, BCR, BRD1, CABIN1, CARD10, CASTOR1, CCDC134, CDPF1, CERK, CLTCL1, CRELD2, CYB5R3, DEFB1, DEPDC5, DESI1, DGCR2, EDN2, EIF3L, EIF4ENIF1, EP300, ESS2, GDPGP1, GGA1, GGT1, GLYCTK, GNAZ, GRAMD4, GTPBP1, GUCD1, HEPH, HIRA, HPS4, IL17RA, INPP5J, IQSEC2, ITPKA, KIAA0930, KLHL22, L3MBTL2, LMF2, LZTR1, MAFF, MED15, MGAT3, MICAL3, MICALL1, MIEF1, MMEL1, MRTFA, MYH9, NAGA, NAGS, NCAPH2, NF2, NLRX1, OSBP2, P2RY2, PACSIN2, PEX26, PI4KA, PICK1, PISD, PLXNB2, POLDIP3, PPIL2, PPP6R2, PRR14L, PRR5, RBFOX2, RHBDD3, RSPH1, RTL10, RTL6, SACK1F, SBF1, SEC14L2, SELENOO, SEPTIN3, SF3A1, SFXN3, SGSM3, SH3BP1, SLC35E4, SPECC1L, SREBF2, STBD1, STOML1, SUN2, SYNGR1, TAB1, TANGO2, TBC1D10A, TBC1D22A, TCF20, TFIP11, TMEM184B, TMEM229B, TMEM61, TNRC6B, TOB2, TOM1, TPST2, TRABD, TRMT2A, TRMU, TTC38, TTC7A, TTLL12, TXNRD2, XDH, ZBED4, ZC3H7B, ZNF488
Column: oncotarget-12-767-s007.xlsx-indianred3-Module_Summary; oncotarget-12-767-s007.xlsx-indianred3-Unnamed_1

Genes (177): ABHD12B, ADGRF4, ALOX15, ANKRD46, ANXA13, ARFGEF1, ARMC1, ATAD2, ATP6V1C1, ATP6V1H, AZIN1, BMP7, C10orf143, C20orf202, C8orf33, C8orf76, CA13, CCL24, CERS4, CFAP45, CHCHD7, CHMP4C, CHRAC1, CKMT2, COPS5, COX6C, CPNE3, CTSH, CWH43, CYRIB, DCAF13, DEPTOR, DERL1, DGAT2, DGCR6, DPY19L4, DSCC1, E2F5, EBAG9, ECHDC3, EIF3E, EIF3H, ELOC, EMC2, ENY2, EYA1, FABP3, FABP5, FAM91A1, FNTA, FOLR1, FZD7, GGH, GPR157, GSTM3, GZMB, HCAR1, HMGCS2, IGFBP2, INTS8, IRF8, ISM2, KLF10, LACTB2, LAPTM4B, LYN, LYPLA1, MAL2, MCM4, MCMDC2, MED30, MMP7, MORN3, MRPL13, MRPL15, MRPS28, MTBP, MTDH, MTERF3, MTFR1, MYC, NANOS1, NBN, NDUFAF6, NDUFB9, NSMAF, NSMCE2, NTAQ1, NUDCD1, OSGIN2, OTUD6B, OXR1, PABPC1, PALM3, PDP1, PEX2, PGF, PLEKHF2, POLB, POLR2K, POP1, POU5F1B, PPBP, PROSER2, PTDSS1, PTK2, RAB2A, RAD21, RB1CC1, RBIS, RBP1, REEP1, RGN, RIDA, RIPK2, RMDN1, RNF139, RPL30, RPL7, RPS20, SERPINA4, SLC19A3, SLC22A4, SLC25A32, SLC30A2, SLC35D4, SLC39A2, SMAGP, SMOC1, SMTNL2, SNX16, SPAG4, SPIDR, SPINK1, SQLE, STAU2, STK3, SYBU, SYN3, SYT7, TACSTD2, TAF2, TATDN1, TBC1D31, TCEA1, TERF1, TFAP2C, TGS1, TMEM68, TMEM70, TMEM74B, TMPRSS13, TPPP3, TRAM1, TRIB1, TYW2, UBE2V2, UBE2W, UBR5, UQCRB, UTP23, VCPIP1, VDAC3, VIRMA, WASHC5, WNT11, YTHDF3, YWHAZ, ZFAND1, ZHX1-C8orf76, ZNF16, ZNF250, ZNF251, ZNF34, ZNF623, ZNF7, ZNF706
Column: oncotarget-12-767-s007.xlsx-lightblue1-Module_Summary; oncotarget-12-767-s007.xlsx-lightblue1-Unnamed_1

Genes (77): AGFG2, AIMP2, ANKIB1, ARL4A, BZW2, C3orf85, CBY2, CCDC92, CDHR3, COA1, COG5, COX19, CRCP, CROT, CUL1, DDC, DUS4L, EIF2AK1, EIF4EBP3, FAM185A, FAM220A, FKBP9, GALNT11, GARS1, GATAD1, GGCT, GTF2IRD1, H2AZ2, HIBADH, IMMP2L, KDELR2, KRIT1, LSM8, MPLKIP, MRM2, MUC20, NUP42, OPN3, ORAI2, ORC5, PMPCB, PON3, POT1, PPIA, PRR15, PSMC2, RAC1, RBM48, RINT1, RP9, RPA3, RSBN1L, SEC61G, SLC3A1, SPDYE12, STK31, STMP1, STYXL1, SUMF2, TAC1, TMED4, TMEM176A, TMEM176B, TMEM243, TMEM248, TMEM60, TYW1, UBE2D4, VKORC1L1, VPS50, YAE1, ZC3HC1, ZDHHC4, ZFAND2A, ZNF107, ZNF3, ZNF394
Column: oncotarget-12-767-s007.xlsx-lightblue4-Module_Summary; oncotarget-12-767-s007.xlsx-lightblue4-Unnamed_1

Genes (52): ACP2, AQP11, ARRB1, B4GAT1, BSCL2, C11orf24, CAPN1, CCDC86, CDIP1, CDK2AP2, CLPB, CORO1B, CYB561A3, DPF2, DPP3, EHD1, ESRRA, FKBP2, GLB1L2, GPR137, INTS5, MAP3K11, MEN1, MTA2, NRXN2, NUDT22, OAF, OVOL1, PPME1, PRPF19, RAB1B, RCE1, RELA, RIC8A, RNF26, ROM1, RPS6KA4, SART1, SCYL1, SLC29A2, SLC35C1, SLC43A1, ST14, STIP1, TAF6L, TIGD3, TMEM109, TMPRSS4, TSKU, VPS26B, VPS37C, VPS51
Column: oncotarget-12-767-s007.xlsx-paleturquoise4-Module_Summary; oncotarget-12-767-s007.xlsx-paleturquoise4-Unnamed_1

Genes (108): ABHD13, ADPRHL1, AKAP11, ALG5, ANKRD10, ARGLU1, ARHGEF7, ARL11, ATP11A, ATP7B, CDC16, CDK8, CHAMP1, CKAP2, CLYBL, COG3, COG6, COMMD6, CPAP, CRYL1, CUL4A, DAB1, DCUN1D2, DHRS12, DIS3, DOCK9, EBPL, EEF1AKMT1, EFNB2, ELF1, EXOSC8, FBXL3, GGACT, GPALPP1, GRTP1, GTF2F2, GTF3A, HMGB1, IL17D, ING1, INTS6, IPO5, KCTD7, KPNA3, LAMP1, LIG4, LRCH1, LRMDA, MBNL2, MED4, MICU2, MIPEP, MRPS31, MTMR6, MTRF1, MYCBP2, MZT1, N4BP2L2, NAA16, NAXD, NDFIP2, NEK3, NHLRC3, NUDT15, OBI1, PCID2, PDS5B, PDX1, PIBF1, POLR1D, POMP, PRSS33, RAB20, RBM26, RNASEH2B, RNF6, SAP18, SERP2, SETDB2, SLC25A15, SLC46A3, SLC7A1, SLC9D1, SPRY2, SPRYD7, STK24, SUCLA2, SUGT1, TBX15, TFDP1, TGDS, TM9SF2, TMEM255B, TMTC4, TPP2, TPT1, TSC22D1, TUBGCP3, UBAC2, UBL3, UCHL3, UFM1, UGGT2, UTP14C, VPS36, XPO4, ZMYM2, ZMYM5
Column: oncotarget-12-767-s007.xlsx-tomato-Module_Summary; oncotarget-12-767-s007.xlsx-tomato-Unnamed_1

Paper: PMC8057268 (part 2 of 2)
